Paper: PMC9050781
Gene lists read by software from the paper's tables and supplementary files (Rummagene). Names were converted to human gene symbols, whatever the organism studied; row order is not kept.

Column: 13318_2021_Article_751.nxml--CYP_isoform
Caption: The potential for felcisetrag (0.0**3**)  In vitro direct, time- and metabolism-dependent inhibition resultsZero-min preincubationIC50 (µM)CYP1A2CYP2B6CYP2C8CYP2C9CYP2C19CYP2D6CYP3A4/5
Genes (6): CYP1A2, CYP2B6, CYP2C19, CYP2C8, CYP2C9, CYP2D6
